Source: Rummagene, which extracts columns of genes from supplementary tables. Genes are given as human symbols even where the study used another organism, and not in the table's order.

Genes (559): ABCA10, ACADVL, ACTA1, ACTC1, ACTN2, ADAMTS12, ADAMTS13, ADAMTS17, ADAMTS19, ADAMTS7, ADAMTSL3, ADO, ADPRHL1, ADPRM, AFAP1L1, AGAP4, AGL, AHI1, AKAP7, ALKAL2, ALPK3, ANAPC15, ANKDD1A, ANKRD29, ANKRD35, ANKRD50, ANKS1A, ANKS3, ANO1, AP3S1, APOL1, AREG, ARHGAP28, ARMCX4, ARMH1, ARVCF, ASIC3, ASPN, ATF3, ATF7, ATG10, ATP2A1, ATP8B4, B4GALNT3, BATF3, BCHE, BCL6B, BEND7, BIN1, BRF1, BTBD19, BTBD8, C19orf18, C1QTNF2, C1QTNF3, C1QTNF6, C20orf96, C21orf140, C6orf52, CA14, CA3, CA9, CACHD1, CACNA1G, CALML6, CAND2, CAPN3, CAPN6, CAPS2, CASKIN2, CASP9, CASQ2, CASZ1, CBLN3, CCDC183, CCDC28A, CCDC40, CCDC69, CCDC74A, CCER2, CCL4, CCN4, CCR7, CCT6B, CD19, CD34, CD69, CD79B, CD83, CD86, CDH4, CDH5, CDK20, CECR2, CELSR3, CEP126, CFAP263, CFAP43, CFAP70, CFAP91, CHI3L2, CHODL, CHRNA10, CHRNB1, CILP, CIMAP3, CLDND2, CNOT8, COL11A2, COL1A2, COL27A1, COL2A1, COL3A1, COL4A1, COL5A1, COL5A2, COLQ, CPA3, CPXM1, CRLS1, CSDC2, CUEDC1, CUL7, CYP11A1, CYP17A1, CYP19A1, CYP4B1, DCAF12L2, DCAF4, DENND5B, DHCR24, DIP2C, DKK2, DLK1, DMWD, DNAH14, DNAJC15, DNALI1, DOCK6, DPY19L2, DUSP10, DUSP22, DVL3, EAF2, EBF3, EFNB1, EGFL8, EGFLAM, EGR2, EMILIN3, ENO3, ENTPD6, EOLA1, EPHA3, ERBB3, EXD3, FAM13C, FAM184A, FAM222A, FBXO10, FBXO24, FCN3, FDPS, FDX1, FGD5, FGFR4, FIGN, FILIP1, FITM1, FLT4, FNDC1, FOXO4, FREM1, FSD2, FUT4, FZD10, GALNT4, GARRE1, GATA5, GEMIN8, GFRA1, GJA5, GLB1L2, GLI3, GOLGA8A, GPC2, GPC3, GPC4, GPR135, GPR20, GPR35, GPSM1, GPX7, GRAMD1B, GRB10, GREB1L, GSTA4, GSTM5, GTF2H2, H2BC21, HESX1, HFM1, HILPDA, HLA-DOB, HLA-DQA2, HLA-DQB2, HLA-DRB5, HMCN2, HMGN1, HOXC4, HOXC5, HOXD3, HSPB3, HSPG2, HUNK, IFITM1, IFITM10, IFT140, IFT38, IFT57, IFTAP, IGDCC3, IGDCC4, IGF2, IGSF22, IGSF9B, IHH, IKZF4, IL17RD, INCA1, INHA, INKA2, INTU, IQCK, IQCN, IRAG2, ITGB1BP2, ITM2A, JCHAIN, JHY, JPH2, KCNE5, KCNMB2, KCNN4, KCNQ4, KCNT2, KIAA0408, KIF16B, KIF17, KLC4, KLF4, KLHL3, KLHL41, KRABD3, L3MBTL1, LCA5L, LDB3, LHX9, LILRB5, LPAR4, LRRC39, LRRN1, LSMEM1, LSMEM2, LTBP3, LTBP4, LUM, LY6G5C, LZTS2, MACROD2, MAGEL2, MAGI1, MAMSTR, MAP1LC3C, MAP3K15, MATCAP1, MCF2, MDGA1, MECOM, MEF2C, MEGF8, MEOX1, MEOX2, METTL15, MEX3D, MIB2, MINDY4, MMP23B, MOCS1, MORN1, MPP3, MPZ, MRPL32, MSANTD2, MSI1, MSS51, MTERF3, MTHFR, MTMR11, MX1, MXRA5, MYBPC1, MYH3, MYL1, MYL11, MYL12A, MYL5, MYO7A, MYOM1, MYOM2, MYOZ1, MYOZ3, NBPF1, NECAB3, NEIL1, NEK3, NES, NHS, NINL, NMD3, NOL3, NOXRED1, NPHP4, NPR2, NR5A1, NRIP2, NRK, NTAQ1, NTN5, OARD1, OBSCN, OBSL1, ODAD3, OGN, OLFML2A, OLFML2B, OSBPL9, OTUD1, P2RX6, PABPN1, PACS2, PAPSS2, PBX4, PCDH12, PCDHB12, PCDHB15, PCDHB2, PCDHB5, PCDHB7, PDE4C, PDLIM3, PEAR1, PEBP4, PEG10, PEG3, PHF2, PHF21B, PHKG1, PI15, PIERCE1, PKD1, PKNOX2, PLA1A, PLAGL1, PLEK, PLEKHM3, PLPP7, POPDC1, POSTN, POU6F1, PPIL6, PRDM11, PRDM16, PRKG1, PROB1, PRPF40B, PRRG3, PRSS35, PTGFR, PTPN21, PWWP3B, PYGO1, PYROXD2, QRICH2, RALGPS1, RBM18, RBM20, RBM24, REM1, RGS1, RHBDL3, RHOJ, RIMKLB, RIPK2, ROBO4, ROR1, RPGRIP1L, RPL41, RPS17, RPS27, RPS3A, RTL1, RXRG, RYR3, SALL2, SAXO4, SCARB1, SCMH1, SCN7A, SCT, SEMA3C, SEMA3D, SEMA5B, SEMA6A, SEMA6C, SERAC1, SETBP1, SGCA, SGPP2, SH2B1, SH3BGR, SIGLEC11, SIMC1, SIX5, SKIDA1, SLC15A2, SLC16A8, SLC17A9, SLC25A34, SLC25A36, SLC9A5, SMN1, SMTNL1, SMTNL2, SNTB1, SNX14, SORCS2, SPATA25, SPHKAP, SPRED1, SPTB, SRGAP3, SRL, SRPK3, STAC, STAC3, STAR, STON2, SULT1C4, SUN1, SYDE2, SYPL2, TARBP1, TBC1D19, TBC1D4, TBKBP1, TCF23, TDRD10, TEAD2, TEAD3, TENM4, TGFB2, THBS4, THSD1, TIE1, TMEM100, TMEM182, TMEM38A, TMEM52, TMEM67, TMEM74B, TNFAIP3, TNFSF4, TNMD, TNNC2, TNNI2, TNNT3, TOX3, TPPP3, TRH, TRIM24, TRIM45, TRPC6, TSHZ2, TSNAXIP1, TSPAN11, TTLL1, TTYH2, TUBE1, TXLNB, TZMP1, UBE2E3, UNC5CL, USHBP1, USP13, USP18, USP35, USP40, USP51, VN1R1, WDR31, WIPF3, WNT11, WTIP, ZBED8, ZBTB46, ZDHHC11, ZDHHC15, ZFP2, ZKSCAN7, ZNF106, ZNF112, ZNF133, ZNF135, ZNF154, ZNF251, ZNF257, ZNF331, ZNF334, ZNF337, ZNF345, ZNF382, ZNF391, ZNF404, ZNF415, ZNF420, ZNF423, ZNF432, ZNF449, ZNF454, ZNF471, ZNF491, ZNF517, ZNF532, ZNF541, ZNF556, ZNF568, ZNF57, ZNF582, ZNF585A, ZNF599, ZNF600, ZNF606, ZNF608, ZNF625, ZNF630, ZNF667, ZNF713, ZNF76, ZNF763, ZNF766, ZNF786, ZNF793, ZNF827, ZNF83, ZNF837, ZNRF3, ZSCAN18, ZSWIM5
Column: mmc4.xlsx-Ovary_UP-Gene_Symbol

Genes (339): ABCA2, ABCA5, ACKR3, ACP6, ACSF3, ACVR2A, AGO3, ALG11, ALG13, ANAPC4, ANGEL2, ANKDD1A, ANKHD1, ANKRD61, AP4B1, AP4S1, APBB3, APPBP2, ARGLU1, ASIC3, AVIL, BBIP1, BBS10, BCAS3, BICRAL, BRAF, C1QTNF6, C2CD5, CA4, CARF, CASD1, CCDC142, CCDC17, CCDC78, CCDC89, CCNT2, CD47, CENATAC, CEP68, CEP95, CLDND1, CLHC1, COX20, CRBN, CREB3L4, CREBZF, CSAD, DCAF4, DCAF8, DDTL, DDX17, DDX39B, DGKE, DHFR2, DIP2A, DMTF1, DNAJB14, DORIP1, DPP8, DTWD1, DTX1, DUSP28, E2F5, EBLN2, ENDOV, ENOSF1, EPM2AIP1, ERCC3, ERCC6L2, ERMARD, ESR1, ETFBKMT, EVL, EXOG, EZH1, FAM149B1, FNTA, GEN1, GGCX, GIGYF1, GIN1, GK5, GNRH1, GORAB, GPHRB, GPR21, HECTD2, HEMK2, HNRNPU, HP1BP3, ICE2, IFT27, IFT80, IKBKB, IP6K2, KHDC4, KLHDC1, KMT2A, KRABD2, KRABD5, KRIT1, L3HYPDH, LHX4, LIG4, LINS1, LRCH3, LTO1, LUC7L, MAP3K12, MAP6D1, MDM2, MED23, MEMO1, METAP1D, METTL22, METTL25, MLH3, MON2, MRNIP, MSANTD2, MTCP1, MTERF2, MTG1, MTHFSD, MTRF1, MYBL1, MYSM1, N4BP2L1, N4BP2L2, NAA16, NAPEPLD, NBPF14, NCOA3, NKTR, NPHP3, NPIPA5, NPY1R, NRBP2, NRIP2, NSD3, NUDT13, NUDT17, NUDT6, NXNL2, NXPE3, ODF2L, OGT, OSGEP, PACS2, PANK2, PARD6B, PCBD2, PCGF3, PCMTD2, PCNX2, PDE8A, PEX1, PGBD2, PHYKPL, PIGL, PILRB, PNISR, POLI, POLM, PPP1R3E, PRDM15, PROSER3, PRP4K, PRPF3, PRPF39, PSMC1, PSTK, PTBP2, PTCD3, PTGR2, PURB, PWWP2A, QTMAN, RABL2A, RAD52, RALGAPA1, RALGAPB, RBAK, RBM12B, RBM39, RBM4, RBM45, RCOR3, RELCH, RFX7, RGS17, RIC3, RNFT1, RNPC3, RSAD1, RSKR, RUFY2, RWDD3, S100PBP, SAP30BP, SAPCD1, SCYL3, SDR39U1, SENP7, SETD4, SETD6, SETDB1, SFI1, SFXN2, SLC27A3, SS18L1, STIM2, STRADA, STX16, TAF8, TAS2R5, TBC1D32, TBCK, TCF4, TEPSIN, THEM4, THOC1, TIA1, TM2D1, TMCO6, TMEM116, TMEM161B, TMEM165, TMEM168, TMEM260, TMEM81, TOP6BL, TRAF5, TRIM41, TRIM45, TRIM52, TRMT10B, TRMT13, TRMT2B, TSC22D2, TTC14, TTC32, TTLL3, UBAP1L, UBP1, UCN, UQCC6, VMP1, VN1R1, VPS39, WBP1, WDR11, WDR5B, WDR73, YAF2, YTHDC2, ZBED5, ZBED8, ZBTB25, ZBTB26, ZBTB40, ZC3H11A, ZC3H12B, ZDHHC17, ZDHHC23, ZFP14, ZFP3, ZFP62, ZFP90, ZKSCAN3, ZKSCAN8, ZMAT1, ZMYM6, ZNF107, ZNF12, ZNF133, ZNF154, ZNF224, ZNF226, ZNF23, ZNF239, ZNF248, ZNF276, ZNF337, ZNF37A, ZNF383, ZNF410, ZNF429, ZNF439, ZNF441, ZNF446, ZNF484, ZNF493, ZNF507, ZNF510, ZNF514, ZNF518A, ZNF528, ZNF544, ZNF550, ZNF552, ZNF564, ZNF566, ZNF572, ZNF583, ZNF585B, ZNF587, ZNF587B, ZNF594, ZNF605, ZNF621, ZNF624, ZNF627, ZNF655, ZNF674, ZNF678, ZNF680, ZNF696, ZNF7, ZNF700, ZNF75A, ZNF75D, ZNF776, ZNF780A, ZNF780B, ZNF785, ZNF786, ZNF789, ZNF81, ZNF814, ZNF83, ZNF839, ZNF84, ZNF841, ZNF846, ZNF85, ZNF862, ZSCAN25, ZSCAN30
Column: mmc4.xlsx-Ovary_DOWN-Gene_Symbol

Genes (826): ABCA9, ABCB1, ABI3BP, ACAP1, ACTA2, ADA2, ADAM19, ADAM28, ADAM33, ADAM8, ADAMTS1, ADAMTS10, ADAMTS12, ADAMTS2, ADAMTS5, ADAMTS7, ADAMTSL1, ADAMTSL4, ADAP2, ADCY7, ADGRE2, ADGRE5, AEBP1, AHR, AIF1, AKNA, ALDH1L2, ALOX5AP, AMOTL2, AMPD3, ANGPT1, ANKDD1A, ANKRD29, ANTXR1, ANXA5, AP1S2, AP5B1, APOBR, APOL3, APPL2, AQP9, ARHGAP24, ARHGAP30, ARHGAP4, ARHGAP45, ARHGAP9, ARHGDIB, ARHGEF1, ARHGEF17, ARHGEF25, ARHGEF40, ARHGEF6, ARID5A, ARMCX1, ARMCX4, ARPC1B, ARPC3, ARPC5, ARRB2, ARSJ, ATG16L2, ATOH8, ATP2B4, B2M, B3GALT2, BCL2A1, BDKRB1, BDNF, BGN, BIN2, BMERB1, BMPER, BMPR2, BNC2, BST1, BTBD19, BTG1, BTN3A3, C11orf21, C12orf75, C16orf54, C19orf38, C1QTNF7, C1R, C1orf162, C1orf198, C1orf21, C1orf54, C3orf70, C5AR1, C7, C9orf72, CACNA1C, CALD1, CALHM2, CALHM5, CALHM6, CAP1, CARD6, CASP10, CASP4, CASP8, CCDC102B, CCDC149, CCDC50, CCDC80, CCDC88B, CCL2, CCN1, CCN2, CCNL1, CCR1, CCR2, CCR5, CD1D, CD248, CD274, CD300A, CD300C, CD300LF, CD302, CD33, CD37, CD44, CD52, CD53, CD68, CD69, CD74, CD84, CD86, CD93, CDC14B, CDC42EP3, CDH11, CEACAM4, CELF2, CEMIP, CEP126, CERKL, CFP, CHST11, CIDEB, CIITA, CLDN11, CLDN5, CLEC12A, CLEC2B, CLEC7A, CLIC4, CLMP, CMTM3, CMTM7, CNPY3, CNTN3, COL12A1, COL14A1, COL15A1, COL16A1, COL1A1, COL1A2, COL4A1, COL4A2, COL5A2, COL6A1, COL6A2, COL6A3, COPZ2, CORO2B, CORO7, COTL1, CPXM2, CRIM1, CRIP1, CRISPLD2, CSF1, CSF3R, CSGALNACT2, CSPG4, CST7, CTF1, CTHRC1, CTIF, CTSF, CTSK, CTSW, CUEDC1, CXCR4, CYBA, CYBRD1, CYGB, CYP2U1, CYSLTR1, CYTH4, CYTIP, DAB2, DAZAP2, DBH, DCN, DCUN1D3, DDAH1, DDR2, DEF6, DENND2A, DENND2B, DENND2D, DENND3, DENND5A, DGLUCY, DIP2C, DIXDC1, DLC1, DNAJB4, DOCK2, DOK1, DOK2, DRAM1, DSE, DSEL, DSTN, DTX3, DUSP1, DUSP6, EDA2R, EDNRA, EFEMP1, EFEMP2, EFHD2, EFS, EHD2, ELF4, ELN, EMB, EMILIN1, EML1, EMP3, EPHA3, EPS8, ERAP1, ERAP2, EVC, EVC2, EVI2A, EVI2B, EXT1, F2R, FAM114A1, FAM13C, FAM228B, FAM78A, FAP, FARP1, FAS, FAT4, FBLIM1, FBLN5, FBN1, FBXL7, FCER1G, FCGR2B, FCN1, FERMT3, FES, FFAR2, FGD2, FGF2, FGF7, FGR, FIBIN, FKBP9, FLI1, FMNL1, FMO2, FMOD, FN1, FOSL2, FOXL1, FOXN3, FPR1, FRAT1, FRMD6, FSTL1, GAB3, GABBR1, GALNT15, GAPT, GAS6, GASK1B, GEM, GGT5, GJA4, GLIPR1, GLIPR2, GLT8D2, GMFG, GNAI2, GNAQ, GPR132, GPR173, GPR183, GPR34, GPR65, GPRASP1, GPSM3, GRAMD2B, GREM1, GRK2, GRK5, GSTM2, GSTM5, GUCY1A1, HACD4, HAS2, HCAR3, HCLS1, HCST, HECTD2, HEG1, HK3, HLA-A, HLA-B, HLA-DMA, HLA-DMB, HLA-DPA1, HLA-DPB1, HLA-DQB1, HLA-DRA, HLA-DRB1, HLA-DRB5, HLA-E, HLA-F, HLA-G, HOXB2, HOXD3, HRH1, HSD17B11, HSH2D, HSPA12B, HTRA1, HVCN1, ICAM2, ICAM3, IFI16, IFI30, IFITM3, IFNAR2, IFNGR1, IFNGR2, IGFBP4, IGFBP5, IGSF6, IL10RA, IL10RB, IL12RB1, IL17RA, IL1R1, IL27RA, IL2RG, INHBA, INMT, INPP5D, IRAG1, IRAK3, IRAK4, IRF1, IRF8, IRF9, ISLR, ITGA1, ITGA10, ITGA11, ITGA8, ITGA9, ITGAL, ITGAM, ITGAX, ITGB1, ITGB2, ITGBL1, JAK3, JAM2, JAM3, JCAD, KANK2, KCNAB1, KCNAB2, KCNE4, KCNK2, KCNT2, KCTD10, KLF2, KLF6, KLF7, KLHDC1, LACTB, LAIR1, LAMA2, LAMB2, LAPTM5, LAT2, LAYN, LCP1, LDB2, LEPROT, LGALS9, LHFPL6, LILRA1, LILRA2, LILRB1, LILRB2, LILRB4, LILRB5, LIMD2, LMO2, LMOD1, LOX, LOXL1, LOXL2, LPAR1, LPP, LRCH2, LRMDA, LRP1, LRP12, LRRC25, LRRC32, LRRN3, LRRN4CL, LST1, LTB, LTBP1, LTBP2, LUM, LY96, MAMDC2, MAN2B1, MAP3K3, MAP3K8, MATN2, MBOAT7, MCEMP1, MCL1, MEDAG, MEIS1, MEIS2, MERTK, MFAP4, MFSD1, MGP, MICAL1, MILR1, MKX, MLKL, MMP19, MMP2, MOXD1, MPDZ, MPEG1, MR1, MRAS, MRC2, MRGPRF, MS4A4E, MS4A6A, MS4A7, MSL3, MSRB3, MX2, MXRA7, MXRA8, MYADM, MYD88, MYL9, MYLK, MYO1G, MYOCD, N4BP2L1, NABP1, NAV1, NCAM1, NCF1, NCF4, NCKAP1L, NEK7, NFAM1, NFASC, NFATC4, NFIB, NFKBIZ, NGF, NHS, NID2, NIPAL3, NLGN2, NLRC5, NLRP1, NLRP3, NMI, NOD2, NOVA1, NPHP3, NPR2, NR2F1, NR2F2, NRP1, NRP2, NRROS, NRSN2, NTF3, NTM, NTNG1, NXPH3, OAS1, OGN, OLFML2B, OMD, OSCAR, OSMR, OXTR, P2RX7, P3H3, PABPC5, PAMR1, PARD3B, PARP10, PARP15, PARVA, PARVG, PBX2, PCBP4, PCDH18, PCDHB10, PCDHGA11, PCDHGA12, PCDHGA2, PCDHGA9, PCDHGB7, PCOLCE, PCP4, PDCD1LG2, PDE1C, PDE5A, PDE7B, PDGFC, PDGFD, PDGFRA, PDGFRB, PDLIM4, PDZRN3, PDZRN4, PEAK1, PEAR1, PENK, PGM5, PGS1, PHF11, PHF21A, PHLDB1, PID1, PIK3AP1, PIK3R5, PKD2, PLCB2, PLCB4, PLEK, PLEKHA4, PLEKHH2, PLEKHO1, PLEKHO2, PLPP3, PLSCR4, PODN, PPM1F, PPP1R14A, PPP1R18, PRAM1, PRDM1, PRELP, PRICKLE1, PRICKLE2, PRKG1, PRMT2IP, PRR16, PRRX1, PRRX2, PRTFDC1, PSMB8, PSMB9, PSTPIP2, PTAFR, PTGER2, PTGER4, PTGFR, PTGIR, PTGIS, PTGS1, PTPN21, PTPN22, PTPN6, PTPRE, PTPRG, PYCARD, QPCT, QSOX1, RAB23, RAB27A, RAB31, RAB37, RAC2, RASAL3, RASGEF1B, RASGRP2, RASGRP4, RASL12, RASSF3, RASSF4, RBFOX2, RBMS1, RBMS2, RBMS3, RBPMS, RCBTB2, RCN3, RCSD1, RECK, RELT, RENBP, RERG, RGL1, RGMB, RGS14, RGS19, RGS5, RHOH, RHOJ, RIC3, RILPL2, RIMS2, RIN2, RIN3, RIPK3, RNASE6, RNASET2, RND3, RNF130, RNF146, RNF24, RP2, RPS6KA1, RRAS, RTL8B, RTL8C, RTP4, RUNX1, RUNX3, RUSC2, S100A12, S100A4, S1PR3, S1PR4, SAMHD1, SAMSN1, SASH1, SASH3, SAT1, SBSPON, SCARF1, SCARF2, SCIMP, SCN7A, SCRG1, SDC3, SDCBP, SEC31B, SEMA3D, SEMA4A, SEMA5A, SEPTIN11, SERPINB8, SGCB, SGCE, SGIP1, SH2D3C, SH3BGRL, SH3BGRL3, SH3BP1, SH3BP2, SH3PXD2A, SH3RF3, SHROOM4, SIGLEC1, SIGLEC14, SIGLEC7, SIGLEC9, SIPA1, SIRPB2, SLC15A3, SLC15A4, SLC22A15, SLC25A27, SLC27A1, SLC38A11, SLC45A4, SLIT3, SMOC2, SMTN, SNAI2, SNED1, SNX18, SNX20, SNX21, SNX33, SOCS5, SPARC, SPATA13, SPI1, SPOCD1, SPRED1, SPRY1, SRGN, SRPX, SRPX2, SSC5D, SSPN, ST3GAL5, ST6GALNAC5, STAB1, STARD13, STAT2, STAT5A, STAT5B, STAT6, STING1, STK32A, STON1, STX11, SULF1, SUSD5, SVEP1, SYK, SYNC, SYNM, TAGAP, TAGLN, TAP1, TBC1D10C, TBC1D2B, TBX3, TBXAS1, TCAF1, TCF4, TFEC, TGFB1I1, TGFB3, THBS2, TIMP1, TIMP2, TIMP3, TMC8, TMEM100, TMEM158, TMEM170B, TMEM200B, TMEM204, TMEM273, TMEM47, TMEM71, TMIE, TNC, TNFAIP8, TNFRSF11B, TNFRSF14, TNFRSF1B, TNFSF12, TNFSF13B, TNS2, TNXB, TREM2, TRIB1, TRIB2, TRIOBP, TRPV2, TSHZ3, TSPAN32, TSPYL4, TTC8, TWSG1, TXNDC15, TYMP, TYROBP, UACA, UBA7, UBE2L6, USF1, USHBP1, USP4, USP53, VAMP5, VASH1, VASN, VASP, VEGFC, VEGFD, VGLL3, VIM, VSIR, VSTM4, WAS, WDFY2, WIPF1, WNT5A, WTIP, WWTR1, XYLT1, ZBTB4, ZCCHC24, ZFP2, ZFP36L2, ZMAT1, ZNF112, ZNF25, ZNF404, ZNF471, ZNF521, ZNF846, ZRSR2
Column: mmc4.xlsx-Prostate_UP-Ensembl_Gene_ID

Genes (832): ABCA9, ABCB1, ABI3BP, ACAP1, ACTA2, ADA2, ADAM19, ADAM28, ADAM33, ADAM8, ADAMTS1, ADAMTS10, ADAMTS12, ADAMTS2, ADAMTS5, ADAMTS7, ADAMTSL1, ADAMTSL4, ADAP2, ADCY7, ADGRE2, AEBP1, AHR, AIF1, AKNA, ALDH1L2, ALOX5AP, AMOTL2, AMPD3, ANGPT1, ANKDD1A, ANKRD29, ANTXR1, ANXA5, AP1S2, AP5B1, APOBR, APOL3, APPL2, AQP9, ARHGAP24, ARHGAP30, ARHGAP4, ARHGAP42, ARHGAP45, ARHGAP9, ARHGDIB, ARHGEF1, ARHGEF17, ARHGEF25, ARHGEF40, ARHGEF6, ARID5A, ARMCX1, ARMCX4, ARPC1B, ARPC3, ARPC5, ARRB2, ARSJ, ATG16L2, ATOH8, ATP2B4, B2M, B3GALT2, BCL2A1, BDKRB1, BDNF, BGN, BIN2, BMERB1, BMPER, BMPR2, BNC2, BST1, BTBD19, BTG1, BTN3A3, C11orf21, C12orf75, C16orf54, C19orf38, C1QTNF7, C1R, C1orf162, C1orf198, C1orf21, C1orf54, C3orf70, C5AR1, C7, C9orf72, CACNA1C, CALD1, CALHM2, CALHM5, CALHM6, CAP1, CARD6, CASP10, CASP4, CASP8, CCDC102B, CCDC149, CCDC50, CCDC80, CCDC88B, CCL2, CCL4, CCN1, CCN2, CCNL1, CCR1, CCR2, CCR5, CD1D, CD248, CD274, CD300A, CD300C, CD300LF, CD302, CD33, CD37, CD44, CD52, CD53, CD68, CD69, CD74, CD84, CD86, CD93, CDC14B, CDC42EP3, CDH11, CEACAM4, CELF2, CEMIP, CEP126, CERKL, CFP, CHST11, CIDEB, CIITA, CLDN11, CLDN5, CLEC12A, CLEC2B, CLEC7A, CLIC4, CLMP, CMTM3, CMTM7, CNPY3, CNTN3, COL12A1, COL14A1, COL15A1, COL16A1, COL1A1, COL1A2, COL4A1, COL4A2, COL5A2, COL6A1, COL6A2, COL6A3, COPZ2, CORO2B, CORO7, COTL1, CPXM2, CRIM1, CRIP1, CRISPLD2, CSF1, CSF3R, CSGALNACT2, CSPG4, CST7, CTF1, CTHRC1, CTIF, CTSF, CTSK, CTSW, CUEDC1, CXCR4, CYBA, CYBRD1, CYGB, CYP2U1, CYSLTR1, CYTH4, CYTIP, DAB2, DAZAP2, DBH, DCN, DCUN1D3, DDAH1, DDR2, DEF6, DENND2A, DENND2B, DENND2D, DENND3, DENND5A, DGLUCY, DIP2C, DIXDC1, DLC1, DNAJB4, DOCK2, DOK1, DOK2, DRAM1, DSE, DSEL, DSTN, DTX3, DUSP1, DUSP6, EDA2R, EDNRA, EFEMP1, EFEMP2, EFHD2, EFS, EHD2, ELF4, ELN, EMB, EMILIN1, EML1, EMP3, EPHA3, EPS8, ERAP1, ERAP2, EVC, EVC2, EVI2A, EVI2B, EXT1, F2R, FAM114A1, FAM13C, FAM228B, FAM78A, FAP, FARP1, FAS, FAT4, FBLIM1, FBLN5, FBN1, FBXL7, FCER1G, FCGR2B, FCN1, FERMT3, FES, FFAR2, FGD2, FGF2, FGF7, FGR, FIBIN, FKBP9, FLI1, FMNL1, FMO2, FMOD, FN1, FOSL2, FOXL1, FOXN3, FPR1, FRAT1, FRMD6, FSTL1, GAB3, GABBR1, GALNT15, GAPT, GAS6, GASK1B, GDF10, GEM, GGT5, GJA4, GLIPR1, GLIPR2, GLT8D2, GMFG, GNAI2, GNAQ, GPR132, GPR173, GPR183, GPR34, GPR65, GPRASP1, GPSM3, GRAMD2B, GREM1, GRK2, GRK5, GSTM2, GSTM5, GUCY1A1, HACD4, HAS2, HCAR3, HCLS1, HCST, HECTD2, HEG1, HK3, HLA-A, HLA-B, HLA-DMA, HLA-DMB, HLA-DPA1, HLA-DPB1, HLA-DQB1, HLA-DRA, HLA-DRB1, HLA-DRB5, HLA-E, HLA-F, HLA-G, HOXB2, HOXD3, HRH1, HSD17B11, HSH2D, HSPA12B, HTRA1, HVCN1, ICAM2, ICAM3, IFI16, IFI30, IFITM3, IFNAR2, IFNGR1, IFNGR2, IGFBP4, IGFBP5, IGSF6, IKBKE, IL10RA, IL10RB, IL12RB1, IL17RA, IL1R1, IL27RA, IL2RG, INHBA, INMT, INPP5D, IRAG1, IRAK3, IRAK4, IRF1, IRF8, IRF9, ISLR, ITGA1, ITGA10, ITGA11, ITGA8, ITGA9, ITGAL, ITGAM, ITGAX, ITGB1, ITGB2, ITGBL1, JAK3, JAM2, JAM3, JCAD, KANK2, KCNAB1, KCNAB2, KCNE4, KCNK2, KCNT2, KCTD10, KLF2, KLF6, KLF7, KLHDC1, LACTB, LAIR1, LAMA2, LAMB2, LAPTM5, LAT2, LAYN, LCP1, LDB2, LEPROT, LGALS9, LHFPL6, LILRA1, LILRA2, LILRB1, LILRB2, LILRB4, LILRB5, LIMD2, LMO2, LMOD1, LOX, LOXL1, LOXL2, LPAR1, LPP, LRCH2, LRMDA, LRP1, LRP12, LRRC25, LRRC32, LRRN3, LRRN4CL, LST1, LTB, LTBP1, LTBP2, LUM, LY96, MAMDC2, MAN2B1, MAP3K3, MAP3K8, MATN2, MBOAT7, MCEMP1, MCL1, MEDAG, MEIS1, MEIS2, MERTK, MFAP4, MFSD1, MGP, MICAL1, MILR1, MKX, MLKL, MMP19, MMP2, MOXD1, MPDZ, MPEG1, MR1, MRAS, MRC2, MRGPRF, MS4A4E, MS4A6A, MS4A7, MSL3, MSRB3, MX2, MXRA7, MXRA8, MYADM, MYD88, MYL9, MYLK, MYO1G, MYOCD, N4BP2L1, NABP1, NAV1, NCAM1, NCF1, NCF4, NCKAP1L, NEK7, NFAM1, NFASC, NFATC4, NFIB, NFKBIZ, NGF, NHS, NID2, NIPAL3, NLGN2, NLRC5, NLRP1, NLRP3, NMI, NOD2, NOVA1, NPHP3, NPR2, NR2F1, NR2F2, NRP1, NRP2, NRROS, NRSN2, NTF3, NTM, NTNG1, NXPH3, OAS1, OGN, OLFML2B, OMD, OSCAR, OSMR, OXTR, P2RX7, P3H3, PABPC5, PAMR1, PARD3B, PARP10, PARP15, PARVA, PARVG, PBX2, PCBP4, PCDH18, PCDHB10, PCDHGA12, PCDHGA2, PCDHGA9, PCDHGB7, PCDHGC3, PCOLCE, PCP4, PDCD1LG2, PDE1C, PDE5A, PDE7B, PDGFC, PDGFD, PDGFRA, PDGFRB, PDLIM4, PDZRN3, PDZRN4, PEAK1, PEAR1, PENK, PGM5, PGS1, PHF11, PHF21A, PHLDB1, PID1, PIK3AP1, PIK3R5, PKD2, PLCB2, PLCB4, PLEK, PLEKHA4, PLEKHH2, PLEKHO1, PLEKHO2, PLPP3, PLSCR4, PODN, PPM1F, PPP1R14A, PPP1R18, PRAM1, PRDM1, PRELP, PRICKLE1, PRICKLE2, PRKG1, PRMT2IP, PRR16, PRRX1, PRRX2, PRTFDC1, PSMB8, PSMB9, PSTPIP2, PTAFR, PTGER2, PTGER4, PTGFR, PTGIR, PTGIS, PTGS1, PTPN21, PTPN22, PTPN6, PTPRE, PTPRG, PYCARD, QPCT, QSOX1, RAB23, RAB27A, RAB31, RAB37, RAC2, RASAL3, RASGEF1B, RASGRP2, RASGRP4, RASL12, RASSF3, RASSF4, RASSF5, RBFOX2, RBMS1, RBMS2, RBMS3, RBPMS, RCBTB2, RCN3, RCSD1, RECK, RELT, RENBP, RERG, RGL1, RGMB, RGS14, RGS19, RGS5, RHOH, RHOJ, RIC3, RILPL2, RIMS2, RIN2, RIN3, RIPK3, RNASE6, RNASET2, RND3, RNF130, RNF146, RNF24, RP2, RPS6KA1, RRAS, RTL8B, RTL8C, RTP4, RUNX1, RUNX3, RUSC2, S100A12, S100A4, S1PR3, S1PR4, SAMHD1, SAMSN1, SASH1, SASH3, SAT1, SBSPON, SCARF1, SCARF2, SCIMP, SCN7A, SCRG1, SDC3, SDCBP, SEC31B, SEMA3D, SEMA4A, SEMA5A, SERPINB8, SGCB, SGCE, SGIP1, SH2D3C, SH3BGRL, SH3BGRL3, SH3BP1, SH3BP2, SH3PXD2A, SH3RF3, SHROOM4, SIGLEC1, SIGLEC14, SIGLEC7, SIGLEC9, SIPA1, SIRPB2, SLC15A3, SLC15A4, SLC22A15, SLC25A27, SLC27A1, SLC38A11, SLC45A4, SLIT3, SMOC2, SMTN, SNAI2, SNED1, SNX18, SNX20, SNX21, SNX33, SOCS5, SPARC, SPATA13, SPI1, SPOCD1, SPRED1, SPRY1, SRGN, SRPX, SRPX2, SSC5D, SSPN, ST3GAL5, ST6GALNAC5, STAB1, STARD13, STAT2, STAT5A, STAT5B, STAT6, STING1, STK32A, STON1, STX11, SULF1, SUSD5, SVEP1, SYK, SYNC, SYNM, TAGAP, TAGLN, TAP1, TBC1D10C, TBC1D2B, TBX3, TBXAS1, TCAF1, TCF4, TFEC, TGFB1I1, TGFB3, THBS2, TIMP1, TIMP2, TIMP3, TMC6, TMC8, TMEM100, TMEM158, TMEM170B, TMEM200B, TMEM204, TMEM273, TMEM47, TMEM71, TMIE, TNC, TNFAIP8, TNFRSF11B, TNFRSF14, TNFRSF1B, TNFSF12, TNFSF13B, TNS2, TNXB, TREM2, TRIB1, TRIB2, TRIOBP, TRPV2, TSHZ3, TSPAN32, TSPYL4, TTC8, TWSG1, TXNDC15, TXNIP, TYMP, TYROBP, UACA, UBA7, UBE2L6, USF1, USHBP1, USP4, USP53, VAMP5, VASH1, VASN, VASP, VEGFC, VEGFD, VGLL3, VIM, VSIR, VSTM4, WAS, WDFY2, WIPF1, WNT5A, WTIP, WWTR1, XYLT1, ZBTB4, ZCCHC24, ZFP2, ZFP36L2, ZMAT1, ZNF112, ZNF117, ZNF25, ZNF404, ZNF471, ZNF521, ZNF846, ZRSR2
Column: mmc4.xlsx-Prostate_UP-Gene_Symbol

Genes (352): AARSD1, ABCB8, ABCC10, ABHD16A, ACADL, ACBD4, ACP3, ACP6, ACSM1, ACTG2, ACTL10, ADM5, AIDA, ALKBH6, ALOX15B, AMACR, ANKRD16, ANKS3, ANO7, ANXA9, APBB3, ARFGEF3, ARHGAP6, ARHGEF19, ARHGEF38, ASIC3, ASTN2, AZGP1, B3GALT4, BACC1, BCDIN3D, BMPR1B, BOLA1, BRF1, BRICD5, C11orf52, C14orf93, C1QTNF6, C1QTNF9B, C1orf116, C1orf159, C2CD4D, C2orf92, C9orf152, CACNA1D, CAPN12, CASTOR1, CASZ1, CBFA2T2, CBX8, CCDC154, CCDC159, CCDC17, CCDC183, CCDC24, CCDC40, CCDC57, CCDC78, CD177, CDH26, CDK10, CDK3, CEACAM19, CERS4, CFAP69, CHRNA2, CIAO3, CLBA1, CNKSR1, COX20, CPNE4, CREB3L4, CTRL, CUX2, CWH43, DALRD3, DBP, DCDC2B, DCST2, DDTL, DHFR2, DMAP1, DNASE1, DNASE1L2, DNLZ, DRC4, DUSP28, EBF4, ECHDC2, EGFL8, EIF4EBP3, ELAPOR1, EME2, ENDOV, ENOSF1, ESRP2, EXD3, EYA2, FAAH, FAM174B, FAM3B, FAM47E, FBF1, FBXL22, FBXL8, FCSK, FOLH1, FOXA1, FSCN2, GCNT2, GDPGP1, GGT1, GIPR, GJC3, GLB1L2, GLB1L3, GLI4, GNRH2, GPS2, GRB10, GREB1, GRHL2, GSTO2, GSTT1, GSTZ1, GTF2IRD2, GTF2IRD2B, HEMK1, HES1, HEXIM1, HID1, HOXA13, HOXB13, HSF4, IQANK1, IQCC, IQCN, JMJD7, KAZALD1, KCNAB3, KCNMB1, KDM8, KLHDC9, KLK15, KLK2, KLK3, KLK4, KRABD2, KRTAP5-1, KRTCAP3, L3MBTL1, LENG9, LIN37, LLGL2, LMAN1L, LMF1, LRRC56, LRRC75B, LTO1, MADCAM1, MAGIX, MAML3, MAP3K12, MBLAC1, MC1R, MDP1, METTL27, MIPOL1, MKRN2OS, MLPH, MNMIP1, MRNIP, MSMB, MTCP1, MTERF2, MTG1, MTHFSD, MYO5C, MZF1, NEFH, NEIL1, NEK8, NHLRC1, NKX3-1, NOXA1, NPDC1, NPEPL1, NPY, NTN5, NUDT17, NWD1, OGFOD2, OR51E1, OR51E2, P2RX2, PCBD2, PDE11A, PDE9A, PEX10, PEX11G, PEX39, PGBD2, PHF12, PHLDB3, PHYKPL, PI15, PILRB, PIP5KL1, PJVK, PLA2G4D, PLEKHS1, PLPP5, PMEPA1, PNPLA7, POLM, POMT1, POTEG, POTEH, POTEM, PPP1R3E, PRAC1, PRICKLE4, PRKD1, PRPF40B, PRR22, PRRG2, PRSS53, PSPN, PTGER1, PYROXD2, RAB26, RAB6C, RABL2A, RAD9A, RBBP8NL, RBM4, RDH11, RECQL5, RGL2, RHPN1, RLN1, RNF224, RNF43, RPS6KL1, RTEL1, RWDD2A, SAMD13, SCUBE2, SDR39U1, SEMG1, SERPINB11, SERTM2, SETD6, SETMAR, SFXN2, SGSM2, SHF, SHROOM1, SIM2, SLC10A5, SLC15A2, SLC16A11, SLC16A8, SLC22A3, SLC25A35, SLC26A1, SLC2A11, SLC30A4, SLC44A4, SLC45A3, SLC9A2, SORD, SPACA6, SPATA25, SPDEF, SPIRE2, SPSB2, SPSB3, STEAP1, STEAP2, STK36, STX19, STYK1, TARP, TBX6, TEDC1, TEX22, TGM4, TIGD6, TLCD1, TMC4, TMED6, TMEFF2, TMEM134, TMEM184A, TMEM234, TMEM80, TMPRSS2, TNK1, TOP6BL, TRIM41, TRIM45, TRIM52, TRIM68, TRPM4, TRPM8, TRPV6, TSPAN1, TTC32, TTC6, TTLL3, UFSP1, UPK3A, USP43, UVSSA, VIPR1, WASHC1, WBP1, WDR5B, WDR73, WFIKKN1, WNK4, ZBTB42, ZFP41, ZGLP1, ZNF140, ZNF23, ZNF250, ZNF311, ZNF337, ZNF418, ZNF432, ZNF446, ZNF497, ZNF500, ZNF517, ZNF613, ZNF615, ZNF653, ZNF688, ZNF692, ZNF696, ZNF7, ZNF709, ZNF75A, ZNF784, ZNF789, ZNF827, ZNF837, ZNF839, ZNF846, ZNF862
Column: mmc4.xlsx-Prostate_DOWN-Gene_Symbol

Genes (724): AADAT, ABCA10, ABCA9, ABI1, ABLIM3, ACACB, ACADL, ACAP1, ACKR1, ACKR2, ACKR3, ACKR4, ACOT1, ACOT4, ACOX2, ACSF2, ACSL1, ACSS3, ADAMTS15, ADAMTS4, ADAMTS5, ADCY7, ADGRA2, ADGRE5, ADGRG5, ADGRL2, ADGRL4, ADIPOQ, ADPGK, ADPRH, AGER, AGTR1, AIF1, AIG1, AIM2, AKNA, ALDH2, ALDOC, AMPD3, ANGPT1, ANGPTL2, ANKRD46, AOC3, APBB2, APCDD1, APLNR, APOBEC3D, APOBEC3G, APOD, APOL3, APOL6, AQP1, AQP7, ARGLU1, ARHGAP24, ARHGAP27, ARHGAP30, ARHGAP4, ARHGAP45, ARHGAP9, ARHGDIB, ARHGEF2, ARID1B, ARID5A, ASPH, ATF7, ATG16L2, ATM, ATP10B, ATP13A5, ATP2A3, AUTS2, B2M, B3GLCT, BANK1, BCAP31, BCL2, BCL2L2, BCL6B, BIRC3, BMI1, BMX, BPHL, BTBD7, BTG1, BTG2, BTK, BTNL9, C16orf54, C1QA, C1QB, C1QTNF1, C1QTNF7, C1orf115, C1orf162, C1orf54, C3AR1, C6orf62, CALCRL, CALHM5, CALHM6, CARD16, CARMIL2, CASP4, CAT, CAV2, CAVIN2, CBFA2T3, CCDC69, CCDC88B, CCL19, CD163, CD1C, CD2, CD300A, CD300LF, CD300LG, CD34, CD36, CD37, CD38, CD4, CD52, CD53, CD58, CD68, CD69, CD72, CD74, CD84, CD86, CD93, CD96, CDC42, CDH16, CDK18, CDKN1C, CENPC, CEP41, CERKL, CHFR, CHRDL1, CHST11, CIDEB, CIITA, CILP, CLDN5, CLEC12A, CLEC3B, CLIC2, CLIC5, CMA1, CMKLR1, CMTM3, CMTM6, CNPY3, CNTFR, COBLL1, COL5A3, CORO1A, CORO7, COX7A1, CPM, CPXM1, CRIP1, CTBS, CTF1, CTSH, CTSS, CUBN, CXCL12, CXCL14, CXCL9, CXCR4, CXorf38, CYB5R4, CYBB, CYBC1, CYGB, CYS1, CYSLTR1, CYTH4, CYTIP, DAPK2, DAZAP2, DBF4B, DBNDD2, DCLRE1C, DCUN1D4, DDAH2, DDX17, DECR1, DEF6, DENND2D, DEPP1, DGCR6, DGLUCY, DHRS3, DNASE1L3, DOK1, DPT, DRC8, DUSP6, EAF2, EBF3, ECHDC3, ECM2, EDEM1, EDEM2, EIF4B, ELF4, ELMO1, ELMOD3, EMCN, EML6, ENTPD1, EPHX2, ERAP2, ETV6, EVI2A, F13A1, FABP4, FAM110D, FAM111A, FAM124A, FAM156B, FAM217B, FAM78A, FAR2, FAS, FAT4, FBLN2, FBLN5, FBN3, FCGR1A, FCGR2B, FCHSD2, FCRL2, FERMT3, FGD2, FGL2, FKBP5, FMNL1, FMNL2, FMO1, FMO2, FMOD, FNBP1, FOLR2, FOXN2, FOXN3, FRAS1, FXYD1, FZD4, FZD7, GABRE, GAPT, GAREM1, GAS1, GASK1B, GBP4, GFI1, GGT5, GGTA1, GHR, GIMAP6, GIMAP8, GIPC2, GJA4, GMFG, GNG11, GPAM, GPC3, GPD1, GPR132, GPR146, GPR15, GPR171, GPR183, GPR34, GPT, GPX1, GPX3, GRK3, GSN, GSPT2, GSTM2, GSTM5, GUCY1A1, GYG2, HACD2, HAL, HAVCR2, HCAR2, HCAR3, HCST, HHIPL1, HIP1, HLA-B, HLA-DMA, HLA-DMB, HLA-DOA, HLA-DPA1, HLA-DPB1, HLA-DQB1, HLA-DRA, HLA-DRB1, HLA-DRB5, HLA-E, HLA-F, HNMT, HNRNPH1, HOXD8, HSD17B11, HSH2D, HSPA12B, HSPB6, ICAM2, IFI16, IFI30, IFI44, IFNGR1, IFT80, IGF1, IL10RA, IL11RA, IL12RB1, IL15RA, IL16, IL18R1, IL27RA, IL2RA, IL2RG, ILK, INHBB, INMT, INPP5B, INTS6L, IRAK3, IRF1, IRF5, IRF8, IRX6, ITGA1, ITGA7, ITGA9, ITGAM, ITGB2, ITIH5, ITM2B, JAK3, KANK2, KANK3, KANK4, KCNAB2, KCNIP2, KCTD12, KCTD18, KDM2A, KIAA0408, KIAA1755, KIF19, KLF13, KLF2, KLF8, KLHDC8B, KLHL6, LAMA4, LAPTM5, LARP6, LAT2, LAX1, LCK, LCP1, LDHD, LHFPL6, LIFR, LIMD2, LPAR6, LPL, LRRFIP1, LST1, LVRN, LY75, LY86, LYVE1, MAF, MAOB, MAP1LC3C, MAP3K8, MAP4K1, MAP6D1, MARCKSL1, MAX, MBD2, MBOAT1, MCAM, MCCC1, MCL1, MCTP1, MDFIC, MECOM, MEOX1, MFNG, MGST3, MICAL1, MMP19, MMRN2, MOB3C, MOCS1, MPEG1, MR1, MS4A2, MS4A4A, MS4A6A, MSI2, MSL3, MSN, MTARC2, MTMR10, MVB12B, MYD88, MYO1G, MYO9B, MYOZ3, MZB1, N4BP2L1, NAAA, NAGK, NAPSA, NBEAL1, NBN, NCF4, NDN, NEDD9, NEK9, NFATC1, NFATC2, NFKB1, NFKBIZ, NMI, NOD2, NOX4, NPR1, NPR2, NPY5R, NR1H3, NRROS, NSMAF, NT5C3A, NWD1, OGA, OMD, OST4, OSTF1, P2RX7, PALM, PALMD, PARD3B, PARP11, PARP14, PARP15, PARVG, PCDH17, PCOLCE2, PCSK5, PDGFRB, PDZD2, PDZRN3, PEAK1, PECR, PELI2, PET100, PEX19, PGGT1B, PGS1, PHLDB1, PIGB, PIK3IP1, PIK3R5, PKDCC, PLAAT4, PLAC8, PLAC9, PLCB2, PLCL1, PLEK, PLEKHA1, PLEKHA2, PLEKHG4B, PLEKHO1, PLIN1, PLIN4, PLPP1, PLSCR1, PNRC1, PODN, PODXL, PPARG, PPP1R1A, PPP2R5A, PRADC1, PRAM1, PRDM1, PREX1, PRICKLE1, PRIMA1, PRKAR2B, PRSS16, PSD4, PSMB10, PSMB8, PSMB9, PSME1, PSME2, PSME3IP1, PSTPIP2, PTEN, PTGER3, PTGIS, PTH1R, PTK2, PTK2B, PTPN18, PTPN22, PTPN6, PTPN7, PTPRCAP, PTPRE, PTPRG, PTPRS, PYCARD, PYGL, QDPR, RAB27A, RAC2, RAMP2, RAMP3, RAP1A, RASAL3, RASD1, RASGRP2, RASGRP3, RASSF4, RBM33, RBPMS, RCBTB2, REL, RELT, RENBP, RFTN1, RGL4, RGS14, RHOH, RHOQ, RILPL2, RIN3, RINL, RIPK3, RIT1, RNASE1, RNASEK, RNASET2, RNF166, RNLS, RPL34, RPL7, RPS18, RPS6KA1, RTP4, RUBCN, RUNX3, S100A1, S100B, S1PR1, S1PR3, SAMD9L, SAMSN1, SASH3, SBSPON, SC5D, SCARA5, SCARF1, SCD, SCN4B, SELENOP, SELL, SELP, SEMA3G, SEPTIN6, SFMBT2, SFTPD, SGCB, SGCE, SGK2, SH2D3C, SH3BP1, SH3BP2, SH3TC2, SHROOM4, SIDT1, SIK2, SIPA1, SLC16A4, SLC19A3, SLC25A20, SLC27A3, SLC2A5, SLC35E2B, SLC7A4, SLC9A9, SLFN13, SOD3, SORBS1, SPAAR, SPATA13, SPN, SPRY1, SPX, SRGN, SRPX, ST6GALNAC3, STAP1, STAT2, STAT5A, STEAP4, STK38L, STON1, STOX1, STX11, STX17, STX7, SULT1E1, SUOX, SUSD6, SVBP, SYK, TAGLN2, TAP1, TAP2, TAPBP, TAPBPL, TARBP1, TASL, TBC1D10C, TBC1D2B, TBC1D5, TEC, TGFBR2, TIMP4, TLK1, TLN2, TLR2, TMBIM4, TMC6, TMC8, TMCC3, TMEM100, TMEM132C, TMEM156, TMEM204, TMEM218, TMEM220, TMEM273, TMEM37, TMEM71, TMEM91, TMPRSS5, TMSB4X, TMTC4, TNFAIP3, TNFAIP8, TNFRSF17, TNFSF10, TNFSF13B, TNFSF8, TNS1, TPP2, TPSD1, TRAF5, TRARG1, TREM2, TRIM14, TRIM25, TRIM34, TRIM5, TRPV2, TSPAN10, TSPAN15, TSPAN2, TSPAN3, TYRO3, UBA7, UBE2J1, UBE2L6, UBXN2B, UNC13D, USHBP1, UVRAG, VAV1, VEGFD, VGLL1, VIPR1, VIT, VLDLR, VPS26C, VPS36, VSIG4, WDFY4, WNT11, XAF1, XG, YWHAZ, ZAP70, ZCCHC24, ZDHHC11B, ZDHHC18, ZNF266, ZNF514, ZNF662, ZNF713, ZNF827, ZNF844, ZRSR2
Column: mmc4.xlsx-Salivary_UP-Ensembl_Gene_ID

Paper: PMC6961210 (part 7 of 10)
